Source: Rummagene, which extracts columns of genes from supplementary tables. Genes are given as human symbols even where the study used another organism, and not in the table's order.

Genes (14): ASPA, B4GALNT3, CCDC40, CDC27, HLA-DRB1, HYDIN, PIDD1, POMT1, PSEN1, PSEN2, PYGL, SCNN1A, TPI1, UGT1A3
Column: Table_1.docx-2-Gene

Paper: PMC12237681
